Paper: PMC13680497
Source: Rummagene, which extracts columns of genes from supplementary tables. Genes are given as human symbols even where the study used another organism, and not in the table's order.

Column: v1.xml-Table_1-Gene_target
Genes (5): MMP11 MMP15 MMP16 MMP17 MMP2
